Paper: PMC8234887
Source: Rummagene, which extracts columns of genes from supplementary tables. Genes are given as human symbols even where the study used another organism, and not in the table's order.

Column: jcm-10-02715.nxml--Cytokine
Caption: cytokine which was MCP4 that was significant elevated in patients with both organ involvements (**Table 6**)  Cytokines, laboratory parameter, PR3-ANCA titer, and BVAS at active AAV with lung involvement differentiated into patients with and without kidney involvementANCABVASCCL1CCL15CCL17CCL21CCL27CRPCXCL12CXCL13CXCL5Eotaxin-2Eotaxin-3IL-16IL-20IL-21IL-23IL-28AIL-33MCP-2MCP-4SCFTPOTRAILTSLPcreatininehemoglobinleucocytesthrombocytes
Genes (16): CXCL5 TNFSF10 KITLG CXCL13 CXCL12 CCL1 CCL27 TSLP CCL8 IFNL2 CCL13 CRP TPO CCL15 CCL17 CCL21
